Paper: PMC7860626
Gene lists read by software from the paper's tables and supplementary files (Rummagene). Names were converted to human gene symbols, whatever the organism studied; row order is not kept.

Column: 13053_2021_Article_173.nxml--ID
Caption: stage IIIC HGSOC and another 5 women were diagnosed with stage IV disease (Table **1**)  BRCA1-mutated HGSOC patients receiving neoadjuvant therapy consisting of mitomycin C, doxorubicin and cisplatinMAP1MAP2MAP3MAP4MAP5MAP6MAP7MAP8MAP9MAP10
Genes (8): MAP10 MAP1B MAP1S MAP2 MAP4 MAP6 MAP7 MAP9
